Gene lists read by software from the paper's tables and supplementary files (Rummagene). Names were converted to human gene symbols, whatever the organism studied; row order is not kept.

Genes (27): A2M, APOE, C1QC, CCL2, CD300E, CD68, CEBPB, CHI3L1, FABP4, FCN1, FOLR2, GPNMB, IL1B, LGMN, LILRB4, LIPA, MARCO, MCEMP1, MMP9, PLA2G7, PPARG, S100A8, S100A9, SPP1, TREM1, TREM2, VCAN
Column: DataSheet1.xlsx-ST2-Supplementary_Table_2_Marker_genes_defining_the_TREM2_tumor-associated_macrophage_TREM2_TAM_signature

Genes (214): ABTB2, ADAMTS15, ADORA3, AGPAT3, ALDH1A2, AMZ2, ANKRD10, ANKRD20A1, ANKRD36, ANKRD36B, ANKRD36C, ANOS1, ANXA1, AOPEP, AQP9, ARHGAP11B, ARIH2, ARRDC4, ATF7IP2, BACH1, BHLHE22, BPI, C20orf96, C2CD2, CCDC30, CCL22, CCL24, CCL5, CD209, CD24, CD274, CD82, CEBPA, CENPI, CENPP, CEP152, CHAF1B, CHMP2B, CHST7, CIP2A, CISH, CLK4, COXFA4, CPA4, CRABP2, CTNS, CXCL5, CXCR4, DCUN1D3, DMP1, DMTF1, DNAJB9, DSPP, DUSP1, DYNLT5, E2F3, EFNB1, EHMT1, FAN1, FANCM, FAR2, FBXO9, FIRRM, FKBP2, FZD8, GABARAP, GABARAPL1, GANC, GLIS3, GLUD1, GPHRA, GPR158, GTF2H2, H2AC13, H2BC14, H2BC9, H3C1, H3C3, HES1, HEY2, HK2, HK3, HMGA2, HNRNPU, HSPA1A, HSPA1B, IL10RA, IL36RN, INHBE, INKA2, JUN, KCNK3, KCNRG, KIAA0513, KLK13, LENG8, LONRF2, LUC7L, LYST, MCM8, MCTS2, MEPCE, METTL2B, MFGE8, MGAT1, MMP7, MND1, MSRA, NAIP, NAPB, NBPF11, NBPF19, NBPF20, NBPF9, NCF2, NES, NF1, NFYC, NKTR, NOCT, NOTCH2NLA, NPIPA1, NPIPA5, NPIPA7, NPIPB11, NPIPB3, NPIPB4, NPIPB5, NPIPB9, NPR1, NR4A3, OCSTAMP, OLR1, OMG, OR2B6, OTX1, P2RY1, P2RY8, PCID2, PCLAF, PDCD6, PLGLB1, PLGLB2, POGZ, POLG2, POLQ, PRIM1, PRMT6, PRRT3, PSMD3, PTBP2, PTEN, PTPN22, PYGL, QPRT, RAB1A, RGS13, RHOF, RSKR, SCIMP, SEC61A2, SEMA6B, SEPTIN11, SEPTIN3, SERPINB12, SERPINB3, SERPINB4, SESN2, SLC10A5, SLC16A3, SLC1A2, SLC7A2, SMAD5, SMAD7, SMN1, SORT1, SPDYE2, SPDYE5, SPDYE6, SRGN, STC1, SUMO4, TAF1D, TBC1D3E, TEFM, TET3, TEX9, TGM2, TIA1, TIMM23B, TMEM52B, TNFSF14, TPM3, TPRG1, TPRG1L, TSPAN13, TSR2, UCN2, ULBP1, VPS18, WDFY4, ZEB2, ZIC2, ZNF107, ZNF141, ZNF195, ZNF250, ZNF280D, ZNF438, ZNF680, ZNF701, ZNF763, ZNF93, ZNG1B
Column: DataSheet1.xlsx-ST4-Supplementary_table_4_Differentially_expressed_genes_in_M0-polarized_THP-1_cells_upon_cisplatin_500_nM_16_h_versus_vehicle_by_microarray

Genes (196): ALDH1A2, AMZ2, ANKRD36, ANKRD36B, ANKRD36C, ANOS1, ANXA1, AOPEP, AQP9, ARHGAP11B, ARIH2, ARRDC3, ARRDC4, ATXN3, BACH1, BHLHE22, BPI, BUB1, C20orf96, C2CD2, CABYR, CAPN10, CCDC30, CCL20, CCL22, CCL5, CD82, CEBPA, CENPI, CEP152, CHAF1B, CHMP2B, CHST7, CIP2A, CKAP2L, COXFA4, CRABP2, CTNS, CTSW, CTSZ, CXCL5, CXCL8, DCUN1D3, DMP1, DMTF1, DSPP, DUSP1, DYNLT5, E2F3, EFNB1, EHMT1, EMC10, EPAS1, FAM216B, FAR2, FBXO9, FCER1G, FGL2, FKBP2, FRAT2, FZD8, GABARAPL1, GALM, GALNT12, GANC, GLIS3, GLUD1, GPCPD1, GPHRA, GTF2H2, H2AC14, H2BC14, H3C1, H3C3, H4C2, HECTD2, HES1, HEY2, HK2, HK3, HMGA2, HNRNPU, HSD17B4, HSPA1A, HSPA1B, HSPA4L, IL10RA, IRF8, ITGA2, JUN, KCNK3, KCNQ4, KCNRG, KLHL26, LONRF2, LYST, MACROH2A1, MAGED2, MCM8, MEPCE, METTL2B, MGAT1, MMP1, MMP9, MND1, MSRA, MYC, NBPF19, NBPF20, NBPF9, NEK10, NES, NOTCH2NLA, NPIPA1, NPIPA5, NPIPA7, NPIPB11, NPIPB3, NPIPB4, NPIPB5, NPIPB8, NPIPB9, NR4A3, NREP, ODC1, OLR1, OR2B6, OSBPL3, P2RY1, PCDHB4, PCLO, PDCD6, PEPD, PLGLB1, PLS1, PNOC, POLR2J3, PPDPF, PPIAL4E, PRMT6, PRRG4, PRRT3, PSMD3, PTBP2, QPRT, RAB11FIP4, RAB1A, RAB20, RBM47, REP15, RFX8, RGS13, RSKR, SAMD5, SCIMP, SEMA6B, SERPINB4, SGPP1, SLC10A5, SLC16A3, SLC43A2, SLC46A3, SLC7A2, SMAD5, SMN1, SORT1, SPCS2, SPDYE5, SPDYE6, SRSF1, STAC, STC1, STX11, SUCNR1, SUMO4, TBC1D3E, TEX9, TGM2, THBS1, TICRR, TMEM38B, TMEM52B, TNFRSF9, TNFSF14, TNFSF18, TPRG1L, TSR2, VPS18, WDFY4, ZNF107, ZNF250, ZNF33B, ZNF438, ZNF701, ZNG1B, ZSCAN30
Column: DataSheet1.xlsx-ST5-Supplementary_table_5_Differentially_expressed_genes_in_M0-polarized_THP-1_cells_upon_osimertinib_100_nM_16_h_versus_vehicle_by_microarray

Paper: PMC13680435
